Paper: PMC4137239
Gene lists read by software from the paper's tables and supplementary files (Rummagene). Names were converted to human gene symbols, whatever the organism studied; row order is not kept.

Column: fnmol-07-00072.nxml--UCH
Caption: Three DUBs associate directly with the proteasome: PSMD**1**  DUBs in the nervous systemUCHL1UCHL3UCHL5/UCH37USPUSP2USP5USP7USP8USP9XUSP13USP14USP18USP22USP24USP25USP30USP33USP34USP36USP39USP40USP46USP47USP54MJDAtaxin-3OTUOTUB1OTUD4Otulin/GumbyJAMMPSMD14EIF3HAMSH
Genes (28): ATXN3, EIF3H, OTUB1, OTUD4, PSMD14, STAMBP, UCHL1, UCHL3, USP13, USP14, USP18, USP2, USP22, USP24, USP25, USP30, USP33, USP34, USP36, USP39, USP40, USP46, USP47, USP5, USP54, USP7, USP8, USP9X
